Gene lists read by software from the paper's tables and supplementary files (Rummagene). Names were converted to human gene symbols, whatever the organism studied; row order is not kept.

Genes (356): ABCA6, ABCA8, ABCC9, ACKR2, ACOT7, ACP1, ACTG1, ACTG2, ADAM28, ADAM9, ADAMTSL2, ADAP2, ADH1B, ADM5, ALDOA, AMPD1, ANGPT2, ANXA1, ANXA8, AP2S1, AREG, ARF4, ARPC5L, ASCC3, ASCL2, ATF3, ATP2A3, BCKDK, BCL2L1, BSCL2, BSG, C1QTNF3, C1orf162, CACNA1C, CALR, CAPN2, CAPZB, CARNS1, CASQ2, CCDC124, CCDC134, CCL11, CCL17, CCL19, CCL22, CCL5, CCND1, CCR10, CCR7, CCT7, CD1C, CD1D, CD1E, CD200, CD22, CD276, CD34, CD36, CD69, CD72, CDH13, CDH6, CDKN1A, CEBPD, CERCAM, CFL1, CHAC1, CHRDL1, CHST2, CIITA, CLEC10A, CLEC9A, CLIC1, CLNK, CLU, CMBL, COL13A1, COL1A1, COL1A2, COL3A1, COL4A6, COLEC12, COX4I2, CPS1, CRABP2, CRIP2, CRLF2, CSRP1, CTHRC1, CTSF, CXCL13, CXCL17, DEF8, DES, DHRS2, DNAAF1, DNAJA1, EBF2, ECHDC3, EDNRA, EFNA5, EGFLAM, EGR1, EIF3F, EIF3H, ELN, ENHO, ENPEP, EXOC3L1, EZR, F3, FABP1, FAM174A, FBLN2, FBLN5, FCER1A, FCER2, FCRL1, FGF7, FHL2, FLT3, FN1, FOSB, GAPDH, GAS6, GAST, GATA5, GFPT2, GJA4, GJA5, GJC1, GKN1, GKN2, GLT8D1, GLUD1, GPR18, GPR4, GPRC5B, GSTM1, GZMB, GZMK, HBEGF, HDAC10, HDAC9, HERPUD1, HHIP, HIGD1B, HLA-DOB, HOXC10, HOXC9, HP, HSD17B2, HSD17B6, HSPA1A, HSPB1, ICAM1, IFI27L1, IGF1, IGFBP3, IGFN1, IL1R1, IL4R, IL7R, IQCK, ITGA7, ITGB4, JUNB, JUND, KCNMB1, KIF26A, KLK10, KLRB1, KLRC2, KRT13, LAD1, LAMP3, LAMP5, LDHA, LDHB, LEFTY1, LGR6, LIPF, LPL, LRP2, LRRC17, LRRC59, LRRN4, LYPD6B, MADCAM1, MAFB, MANEA, MAP2K3, MEF2B, MFAP5, MGP, MIA, MKI67, MMP1, MMP2, MMRN1, MRPL23, MSLN, MSMB, MUC5AC, MUC6, MYC, MYH11, MYO15B, MYOCD, NAPA, NBPF12, NFKBIA, NGFR, NME2, NPNT, NPR3, NPW, NR4A1, NR4A2, NRG1, NRGN, NRIP2, NSG1, NTRK2, NTRK3, NTS, OLFM1, OLFM4, OSMR, P2RY6, P4HB, PABPC1, PAIP2B, PAMR1, PAXBP1, PCDH12, PCSK5, PCSK6, PDE4C, PDIA6, PDPN, PFN1, PGA3, PGA4, PGA5, PGK1, PI16, PID1, PLAUR, PLCG2, PLD4, PLLP, PLN, PNOC, PNP, POSTN, PPM1G, PPP1CA, PRDX2, PRDX6, PROM1, PRSS35, PSCA, PSMA2, PTGDS, PTGIR, PTMA, PTPRR, PTX3, PYCR1, RAB11A, RAB3C, RAC1, RASL12, RBP2, RCN1, REG4, RELN, RERGL, RHOA, RHOC, RPL10A, RPL18A, RPL26, RPL27, RPL5, RPLP2, RPS10-NUDT3, RPS6, RUNX2, SCRG1, SDC1, SELE, SELP, SEMA3G, SGCA, SH3BGRL3, SKP1, SLC28A2, SLC4A7, SMOC2, SNCG, SOD2, SPARC, SPDYC, SPINK5, SPON2, SPRR2F, SPTBN1, SRGAP3, SSR3, SSR4, STAT1, STEAP2, STRAP, SUMO1, TASL, TBCA, TBX1, TCL1A, TFF2, TFF3, TFPI2, TGFA, TKT, TMEM140, TMEM151A, TMEM238, TMEM39A, TMSB10, TMSB4X, TNFRSF18, TNFRSF4, TNFSF14, TNFSF9, TNS4, TNXB, TP53I11, TRPA1, TRPC6, TSPAN2, TUBA1C, TXN, TXNIP, TYMP, U2AF1, UBD, UBE2I, UPK3B, VSIG1, VSNL1, VSTM2A, WFDC2, WIPI1, XYLT2, ZBTB16
Column: IMT2-4-e70050-s001.xlsx-S6-Unnamed_4

Genes (37): CD74, CKB, CRIP1, CXCL1, CXCL2, DEFA5, DEFA6, DEFB1, HES1, HLA-DRA, HLA-DRB1, IFITM1, IFITM3, IL7R, JUND, KRT18, LCN2, LIPF, LY6E, MT1G, MUC6, NME2, OLFM4, PGA3, PGA4, PGA5, PGC, REG1A, REG3A, S100A10, S100A11, S100A6, SERPINA1, TLE4, TMSB10, UBD, ZG16B
Column: IMT2-4-e70050-s001.xlsx-S13-Supplementary_information_Table_S13_Top20_differential_expression_genes_of_start_vs_end_in_Cancer-pre-Curve1_and_Curve2_up_and_down

Genes (40): ADM5, AQP1, C7, CA4, CCL14, CCL21, CD320, CD36, CD74, CLU, CST3, CXCL12, DUSP23, FLT1, GAST, GJA4, GSN, HLA-DRA, HLA-DRB1, IGFBP3, IL33, INSR, KDR, LIPF, MADCAM1, MUC5AC, NHERF2, NNMT, NPC2, PGC, PODXL, POSTN, PRCP, RGCC, RGS5, SELE, SELP, TFF1, TSPAN7, ZNF385D
Column: IMT2-4-e70050-s001.xlsx-S15-Supplementary_information_Table_S15_Top20_differential_expression_genes_of_Venous-1_IL-33_vs_Others_endothelial_cells_up_and_down

Genes (71): ABCC9, ACKR2, ACOT7, ADAMTSL2, AIF1L, ATOH8, ATP2A3, BTNL9, CA4, CCL14, CD276, CD36, CDH13, CDH6, CHRDL1, CLU, COL13A1, COLEC12, EDNRA, EFNA5, ELN, ENPEP, EXOC3L1, FBLN2, FBLN5, GJA4, GJA5, IFITM1, IGFBP6, IL1R1, IL33, LPL, MADCAM1, MMP2, MMRN1, NKX2-3, NTS, OLFM1, P2RY6, PAMR1, PCDH12, PCSK5, PDPN, PGC, PLLP, POSTN, PTGDS, PTGIR, PTX3, RAB3C, RASL12, RELN, RPL30, RPL37, RPL39, RPL8, RPS12, RPS27A, SELE, SELP, SEMA3G, SGCA, SLC14A1, SMOC2, SRGAP3, TBX1, TFF1, TFF3, TMSB4X, TP53I11, TSPAN2
Column: IMT2-4-e70050-s001.xlsx-S16-Supplementary_information_Table_S16_Top70_differential_expression_genes_of_endothelial_cells_up; IMT2-4-e70050-s001.xlsx-S16-Unnamed_8

Genes (1014): ABCA1, ABCA10, ABCA6, ABCA9, ABCC9, ABCD2, ABCG1, ABHD11, ABLIM1, ABLIM2, ACE, ACOT4, ACP7, ACTBL2, ACY3, ADAM11, ADAM23, ADAMTS3, ADAMTS6, ADGRA2, ADGRB1, ADGRF4, ADRA2C, ADRB2, AKAP17A, AKAP6, AKR1C1, ALDH1A1, ALDH1A3, ALDH1L1, ALDH3B1, ALDH8A1, ALDOC, ALOX5AP, ALOXE3, ALPK2, AMDHD1, AMER1, AMIGO2, AMPD3, ANGPTL4, ANKRD1, ANKRD2, ANKRD29, ANKS1B, ANPEP, AOC3, APBA2, APC2, APLF, APLN, AR, ARAP3, AREL1, ARG2, ARHGAP18, ARHGEF9, ARID5B, ARMC12, ARNT2, ARSB, ARSL, ASGR1, ASNS, ATAD3C, ATL1, ATOH7, ATP1B2, ATP6V0D1, ATP8B1, AXIN2, B3GALT6, B3GNT4, B4GALNT1, B4GALNT3, BAIAP2L2, BAMBI, BBS1, BBS12, BCL11A, BCL2A1, BCO1, BEAN1, BEGAIN, BEX2, BHLHE41, BICDL1, BLK, BMP2, BMP4, BMP8B, BOK, BRD3OS, BTBD19, BTC, C12orf75, C13orf46, C14orf132, C16orf95, C17orf107, C19orf73, C1QTNF1, C1QTNF3, C2CD4C, C2orf81, C3, C3orf80, C5AR2, C6orf141, C6orf163, C7orf25, C7orf57, CA3, CA9, CABLES2, CACNA1G, CACNA2D1, CACNG7, CALHM5, CAMK1D, CAMK2N2, CAPN3, CARF, CASP10, CATSPER1, CATSPERQ, CBS, CCDC122, CCDC142, CCDC191, CCDC39, CCDC71L, CCDC80, CCDC85A, CCDC92, CCL2, CCM2L, CCN1, CCN3, CCNB3, CCR10, CD163, CD24, CD34, CDA, CDH13, CDH15, CDH2, CDH5, CDHR1, CDK14, CEACAM1, CECR2, CELF5, CERS1, CFAP119, CFAP210, CFAP43, CFAP44, CFAP91, CH25H, CHD5, CHGB, CHIC2, CHODL, CHRD, CHST2, CLBA1, CLDN4, CLEC2B, CLUL1, CMPK2, CNRIP1, COBL, COL13A1, COL16A1, COL4A3, COL4A4, COL4A5, COL4A6, COL7A1, COL8A2, COLGALT2, COLQ, COPZ2, COXFA4L2, CPA2, CPM, CPNE2, CPT1C, CREB3L3, CREB5, CREBRF, CRLF1, CRYAB, CRYBG1, CSDC2, CSF2, CSF3, CSRNP3, CT45A10, CTC1, CTSF, CTXN1, CX3CL1, CXCL10, CXCL11, CXCL6, CXorf38, CYBB, CYFIP2, DAB2, DAPK1, DAPP1, DCAF4L1, DCDC1, DCDC2, DDIT3, DDIT4, DDO, DHFR2, DHRS2, DIPK1B, DLGAP3, DMWD, DNAAF19, DNAH10, DNAH11, DNAH3, DNAH5, DNAH6, DNAH7, DNAI3, DNAI4, DNAJB9, DNAJC28, DNAJC30, DNAJC6, DNER, DOK3, DPEP1, DPY19L2, DRC10, DRC12, DRC3, DRC5, DRP2, DSCAML1, DTX4, DUSP15, DUSP8, DYDC2, DYNLL2, ECM1, EDARADD, EDN2, EFCAB12, EFCAB8, EFEMP1, EFHB, EFR3B, EHD2, EHD3, ELAC1, EME2, EML5, EMP1, ENHO, ENO3, ENOX1, EPB41L4A, EPCAM, EPHA3, EPHB2, EPPK1, ERICH5, ERV3-1, EVA1A, EXOC3L1, FAAP20, FAM110C, FAM111B, FAM131B, FAM181B, FAM20C, FAM222A, FAM25C, FAM43A, FAM78B, FANK1, FAP, FAR2, FAXC, FBXL7, FDFT1, FERMT1, FERMT3, FEZ1, FGD4, FGF1, FGF20, FGF5, FGFR3, FHIT, FIBCD1, FLNB, FLRT2, FLRT3, FN1, FNDC10, FOS, FOSB, FOXO6, FOXP2, FRAS1, FRMD3, FRMD4B, FRY, FSTL1, FTCDNL1, FZD4, FZD8, GADD45B, GAL, GAL3ST1, GALNS, GALNT15, GALNT18, GALNT3, GAREM2, GAS6, GATA3, GBP1, GBP2, GBP4, GCM1, GCNA, GCNT3, GCNT4, GDF11, GDF15, GFI1, GGT5, GHR, GJB2, GJB7, GLI1, GLIPR1, GLMP, GLUL, GNA12, GNAL, GNAO1, GPAA1, GPER1, GPR153, GPR174, GPSM3, GRAMD2B, GRIN3B, GRIP1, GRK6, GSTM3, GUCA1B, GUCY1A2, GYS2, H2AC11, H2AX, H2BC11, H2BC9, HACD4, HAS2, HAS3, HCN2, HERPUD1, HES2, HEXD, HGSNAT, HHIPL2, HIC1, HLA-DMA, HLA-DMB, HLA-DPA1, HMCN1, HMGCS1, HOMEZ, HOXC13, HRCT1, HRK, HS3ST5, HS6ST3, HSD11B1, HSD17B10, HSD17B13, HSPA6, HTR1D, HTR7, HUNK, ICAM2, ICOSLG, ID1, IDI1, IDO1, IDO2, IFFO1, IFI27, IFIH1, IFITM2, IFNL3, IFT70A, IGF2, IGFBP1, IGFBP2, IGFBP3, IGSF11, IL11, IL13RA2, IL18R1, IL1R2, IL2RG, IL32, IL33R, IL6R, IMPA2, INAVA, INKA2, INSIG1, INSM2, IQCE, IRF1, IRS2, ISLR2, ISM1, ITGAM, ITGB2, ITM2A, JDP2, JPH3, KALRN, KBTBD11, KCNH3, KCNH8, KCNJ2, KCNJ8, KCNMB4, KCTD12, KIAA0319, KIAA1217, KIAA1614, KISS1, KLF17, KLHDC7A, KLHL13, KLHL14, KLHL32, KLHL4, KLHL41, KLLN, KLRC2, KLRC3, KLRC4, KNDC1, KPNA5, KRT14, KRT15, KRT34, KRT6A, KYNU, L1CAM, LAD1, LAMA3, LANCL3, LAPTM5, LARGE1, LBX1, LCP1, LFNG, LGI2, LHX1, LHX4, LIN7A, LIPC, LMLN, LNP1, LOC102723996, LOC102724877, LOC105372704, LOC107985876, LOC107986800, LOC728392, LOX, LPAR5, LPCAT1, LRG1, LRGUK, LRIG1, LRP1B, LRP3, LRRC4C, LRRC56, LRRC63, LSMEM1, LSP1, LTBP1, LTF, LYPD6, LZTS1, MAGEA3, MALL, MAMDC4, MAP1A, MAP2, MAP3K7CL, MAP7D2, MAPK8IP2, MARCKSL1, MARK1, MARVELD1, MAT1A, MATN1, MB, MCC, MCF2L, MCOLN3, MDGA1, MECOM, MEF2C, MEGF8, MEIS3, MELTF, METRN, MGAT4A, MGAT5B, MIOX, MMP25, MMP28, MMRN2, MPPED2, MRAP2, MSI1, MSMO1, MST1, MST1R, MT1M, MTUS1, MTUS2, MUC1, MUCL3, MXD1, MYH7, MYL9, MYLK, MYLK3, MYO15A, MYO1D, MYPN, MYT1, N4BP2, NAALAD2, NABP1, NAV2, NBEA, NCEH1, NECTIN1, NELL2, NETO1, NF2, NFIA, NGEF, NGFR, NIPAL2, NIPAL4, NKD1, NKD2, NMNAT2, NMU, NPAS2, NPTX1, NPTXR, NR3C2, NR4A2, NR5A2, NRGN, NRN1L, NRP1, NT5M, NTN4, NTNG2, NUPR1, NXPH3, NYNRIN, OLFML2A, OPN3, OSCAR, OTUD7A, OTULINL, OVOL2, PADI1, PAK3, PAOX, PARD3B, PARM1, PARP9, PAX2, PAX5, PBX1, PCDH1, PCDH19, PCDHB11, PCDHB2, PCDHB9, PDE10A, PDE4D, PDE6G, PDGFD, PDGFRL, PDK4, PECAM1, PELI3, PEPD, PEX5L, PGAP4, PGCKA1, PGM5, PHF1, PHOSPHO1, PIANP, PIERCE1, PIF1, PIGQ, PIGZ, PIP5K1C, PLA2G4C, PLAT, PLCB1, PLCD3, PLCE1, PLCL2, PLEKHG2, PLEKHN1, PLPP6, PLPP7, PLPPR2, PLTP, PLXNA2, PLXNB3, PNOC, POPDC3, POU3F2, PPM1H, PPP1R3C, PPP2R2C, PRCD, PRDM16, PREX1, PREX2, PRICKLE1, PRKAR2B, PROSER2, PROX1, PRR15, PRR20G, PRR5, PRRT4, PRUNE2, PSG4, PSG9, PSKH1, PSTPIP2, PTAFR, PTBP3, PTCHD4, PTGER4, PTGES, PTGFRN, PTGIR, PTGS1, PTHLH, PTN, PTPRE, PTPRO, PXDN, PYCR3, PYGO1, PYM1, QRICH2, RAB17, RAB36, RAB39B, RABL2A, RADX, RAP1GAP2, RAP2B, RASD2, RASGRP1, RASIP1, RASSF6, RBM15B, RBP7, RBPMS2, REM2, RETREG1, RFPL4AL1, RGCC, RHBDL2, RHCE, RHCG, RHOBTB1, RHOBTB2, RIBC2, RNF128, RNF144A, RNF144B, RNF150, RNF182, RNF207, ROPN1L, RP1, RPL22L1, RPUSD1, RTL5, RTN1, RTN4RL1, RTN4RL2, RTP4, RUMY3, RUNDC3B, RUNX2, RYR2, S100P, S1PR3, SAMD15, SAMD5, SAMD9, SAMD9L, SAMHD1, SAMSN1, SAPCD2, SATB1, SAXO4, SCAND3, SCARA3, SCARA5, SCD, SCN2A, SCN3A, SCN5A, SCNN1A, SCNN1G, SDC2, SDC3, SEC24A, SECTM1, SEL1L3, SELENON, SELENOP, SEMA3F, SEMA3G, SEMA6B, SERPINA1, SERPINA3, SERPINE1, SERPINF2, SESN2, SESN3, SFXN2, SH3TC1, SHANK1, SHANK3, SHISAL1, SHOC1, SHROOM3, SIGLEC15, SIRPB1, SIRPB2, SKI, SLAIN1, SLC12A7, SLC16A2, SLC16A3, SLC16A6, SLC1A1, SLC1A3, SLC22A1, SLC22A23, SLC24A1, SLC25A10, SLC25A34, SLC25A53, SLC26A7, SLC27A2, SLC28A3, SLC2A6, SLC38A10, SLC44A2, SLC44A5, SLC45A3, SLC4A4, SLC52A1, SLC6A14, SLC8A2, SLC9A2, SLIT2, SLITRK3, SLITRK5, SMAD6, SMIM11, SMOC1, SNAP91, SNCG, SNED1, SNTB1, SNX19, SORL1, SOX18, SOX4, SOX5, SPATA18, SPATA25, SPN, SPOCK1, SPTA1, SPTBN2, SPTLC3, SRD5A3, SRGAP3, SRGN, SRMS, SRPX2, SRRM3, SSPN, SSTR5, STAB1, STAC3, STARD4, STC2, STING1, STS, STXBP6, SULF1, SUMF1, SUN3, SYCE3, SYNC, SYNPO, SYPL2, SYT7, SYTL1, SYTL2, TAAR5, TAGLN, TAPBP, TBC1D3C, TBCD, TBX6, TBXA2R, TCEA3, TCF4, TCTN1, TEK, TENM2, TENM3, TENT5A, TEX19, TFPI2, THBD, THBS4, TIE1, TIGD4, TIMD4, TINAG, TLDC2, TLR1, TLR4, TM6SF1, TMC8, TMCC3, TMEM121, TMEM130, TMEM140, TMEM145, TMEM151A, TMEM154, TMEM158, TMEM178B, TMEM232, TMEM240, TMEM265, TMEM269, TMEM278, TMEM61, TMEM98, TMOD1, TMSB15A, TMT1A, TMTC1, TNFRSF21, TNFSF10, TNFSF13, TNFSF18, TNIK, TNIP3, TNNT2, TNS1, TNXB, TOGARAM2, TP53I11, TP53INP1, TPPP, TRIB2, TRIB3, TRIM22, TRIM29, TRIM63, TRO, TRPC3, TSC22D3, TSGA10, TSPAN14, TSPAN18, TSPAN19, TSPAN2, TSPAN7, TTC9, TTLL6, TTYH3, TUB, TYMP, TYSND1, U2AF1, UBAP1L, UCN2, ULBP3, UNC5CL, UPK1B, UPK3B, UPP1, UROS, UST, VAMP7, VAV3, VMAC, VNN1, VSTM1, VWA5A, WLS, WNK4, WNT6, WNT7A, WNT7B, XAF1, XK, XRCC2, XXYLT1, XYLB, YPEL1, YPEL4, ZBTB12, ZBTB16, ZBTB20, ZBTB32, ZBTB37, ZBTB47, ZBTB8B, ZC3H6, ZDHHC11B, ZDHHC14, ZFHX2, ZFP2, ZFP36L1, ZFP41, ZFP62, ZFP92, ZMIZ2, ZMYND15, ZNF112, ZNF114, ZNF124, ZNF157, ZNF189, ZNF214, ZNF221, ZNF224, ZNF347, ZNF37A, ZNF382, ZNF416, ZNF417, ZNF480, ZNF491, ZNF518B, ZNF521, ZNF528, ZNF530, ZNF543, ZNF546, ZNF547, ZNF549, ZNF565, ZNF594, ZNF599, ZNF610, ZNF611, ZNF623, ZNF69, ZNF70, ZNF704, ZNF747, ZNF75A, ZNF780B, ZNF790, ZNF814, ZNF879, ZSWIM5
Column: IMT2-4-e70050-s001.xlsx-S19-Supplementary_information_Table_S19_Top_differential_expression_genes_of_SH3_vs_NC_endothelial_cells_up_and_down

Genes (85): AFF3, AMPD1, ANKRD28, ARHGAP24, BANK1, BCKDK, BCL11A, BCL2A1, BSCL2, C1orf162, CCR10, CCR7, CD22, CD72, CD83, CDK5RAP3, CERCAM, CHAC1, CHST2, CIITA, CXCR5, DEF8, DERL3, DNAAF1, EVI2A, FAM174A, FCER2, FCRL1, FCRL5, FKBP11, FKBP2, GAS6, GKN1, GLT8D1, GPR18, HLA-DMB, HLA-DOA, HLA-DPB1, HLA-DRA, IER3, IFI27L1, IFI6, IGF1, IL4R, ITM2A, ITM2C, JSRP1, LDLRAD4, LTB, LY86, MANEA, MEF2B, MS4A1, MUC5AC, MZB1, OGFOD3, PAIP2B, PAX5, PGC, PNOC, PYCR1, RASGRP2, RILPL2, RRBP1, RUNX2, SDC1, SDF2L1, SESN3, SPIB, SPINK2, SSR4, STAP1, TASL, TCL1A, TFF1, TIMP1, TMEM140, TMEM39A, TNFRSF17, TNFRSF18, TNFRSF4, VPREB3, WIPI1, XBP1, ZBTB16
Column: IMT2-4-e70050-s001.xlsx-S22-Supplementary_information_Table_S22_Top120_differential_expression_genes_of_B_plasma_cells_up

Genes (85): AFF3, AMPD1, ANKRD28, ARHGAP24, BANK1, BCKDK, BCL11A, BCL2A1, BSCL2, C1orf162, CCR10, CCR7, CD22, CD72, CD83, CDK5RAP3, CERCAM, CHAC1, CHST2, CIITA, CXCR5, DEF8, DERL3, DNAAF1, EVI2A, FAM174A, FCER2, FCRL1, FCRL5, FKBP11, FKBP2, GAS6, GKN1, GLT8D1, GPR18, H2BC4, HLA-DMB, HLA-DOA, HLA-DPB1, HLA-DRA, IER3, IFI27L1, IFI6, IGF1, IL4R, ITM2A, ITM2C, JSRP1, LDLRAD4, LTB, LY86, MANEA, MS4A1, MUC5AC, MZB1, OGFOD3, PAIP2B, PAX5, PGC, PNOC, PYCR1, RASGRP2, RILPL2, RRBP1, RUNX2, SDC1, SDF2L1, SESN3, SPIB, SPINK2, SSR4, STAP1, TASL, TCL1A, TFF1, TIMP1, TMEM140, TMEM39A, TNFRSF17, TNFRSF18, TNFRSF4, VPREB3, WIPI1, XBP1, ZBTB16
Column: IMT2-4-e70050-s001.xlsx-S22-Unnamed_8

Genes (74): ABCA6, ABCA8, ACTG2, ADAM28, ADAP2, ADH1B, ADM5, ANGPT2, ANXA8, C1QTNF3, CARNS1, CASQ2, CCL11, CD34, CD36, CHRDL1, COL10A1, COL4A6, COX4I2, DES, EBF2, EGFLAM, ENHO, FGF7, GATA5, GJA4, GJC1, GPR4, HHIP, HIGD1B, HOXC10, HOXC9, HP, HSD17B2, HSD17B6, IGFN1, ITGA7, KCNMB1, KRT13, LAMP5, LRP2, LRRC17, LRRN4, MFAP5, MMP1, MYH11, MYOCD, NGFR, NPNT, NPR3, NRG1, NRGN, NRIP2, NSG1, NTRK2, NTRK3, PCSK6, PI16, PID1, PLN, PROM1, PRSS35, RERGL, SCRG1, SNCG, SPRR2F, TFPI2, TMEM151A, TNXB, TRPA1, TRPC6, UPK3B, VSTM2A, WFDC2
Column: IMT2-4-e70050-s001.xlsx-S23-Supplementary_information_Table_S23_Top80_differential_expression_genes_of_fibroblast_cells_up; IMT2-4-e70050-s001.xlsx-S23-Unnamed_8

Genes (9): CCDC184, CD34, CDH16, GAPDH, KRT17, NRP1, PECAM1, POPDC1, PREX1
Column: IMT2-4-e70050-s001.xlsx-S25-Supplementary_information_Table_S25_mRNA_target_sequences

Paper: PMC12371260
